Paper: PMC12869132
Source: Rummagene, which extracts columns of genes from supplementary tables. Genes are given as human symbols even where the study used another organism, and not in the table's order.

Column: mmr-33-03-13807.nxml-Table_I-Gene_name
Genes (6): ERMP1, MMP14, SSR3, STT3B, STX5, TMEM41B
